Gene lists read by software from the paper's tables and supplementary files (Rummagene). Names were converted to human gene symbols, whatever the organism studied; row order is not kept.

Genes (7): C9 C2 PLAC8 BBS9 C5 C3 C6
Column: molecules-24-01202.nxml--V_mL
Caption: the ultrasonic frequency was 24 kHz. The experimental design of sonication is shown in **Table 5**  Experimental conditions for sonication treatments (SJGSP)C1C4C7C10C13C16

Paper: PMC6479960
